Gene lists read by software from the paper's tables and supplementary files (Rummagene). Names were converted to human gene symbols, whatever the organism studied; row order is not kept.

Genes (1880): A1BG, A2ML1, AATF, ABCA10, ABCA13, ABCA3, ABCC10, ABCG2, ABHD1, ABHD12B, ABHD14B, ABHD15, ABHD17B, ABHD17C, ABHD4, ABL1, ABR, ACADS, ACIN1, ACOT11, ACOT12, ACP7, ACRBP, ACTL9, ACTR1B, ADAM11, ADAM29, ADAMTS10, ADAMTS14, ADAMTS17, ADAMTSL4, ADAR, ADCK5, ADCY3, ADCY6, ADCYAP1R1, ADGRA1, ADGRB1, ADGRE5, ADIG, ADM5, ADRA1A, ADRA2B, ADRB2, ADRB3, ADRM1, AFAP1L2, AFF4, AFG2B, AFMID, AGAP3, AGBL2, AGFG2, AGPAT1, AGPAT3, AGRN, AHCYL1, AHNAK2, AHR, AHRR, AKAP10, AKAP13, AKT1S1, ALDH7A1, ALK, ALKBH7, ALOX12B, ALOX5, ALPK1, ALPK3, ALS2CL, ALX3, AMBRA1, AMH, AMOTL1, AMPH, AMT, ANK1, ANKK1, ANKMY1, ANKRD11, ANKRD34C, ANKS1A, ANO4, ANTXR1, ANXA11, ANXA13, AOAH, AP2A2, AP5B1, APBB1, APBB1IP, APBB2, APC2, APCDD1, APCDD1L, APOE, AQP1, AQP2, AQP8, AQP9, ARAP3, ARC, ARFGEF1, ARFIP2, ARFRP1, ARHGAP10, ARHGAP22, ARHGAP28, ARHGAP31, ARHGAP32, ARHGAP33, ARHGAP44, ARHGAP9, ARHGEF10, ARHGEF11, ARHGEF19, ARHGEF25, ARHGEF37, ARHGEF4, ARHGEF5, ARHGEF7, ARID1A, ARID2, ARID3A, ARIH1, ARIH2, ARK2C, ARMC12, ARMC5, ARPP21, ARRB1, ARRDC5, ASAP2, ASAP3, ASB1, ASB2, ASB5, ASB6, ASCL2, ASIC1, ASPDH, ASPM, ASPNAT, ASTN2, ATF7, ATG13, ATG4B, ATG9A, ATN1, ATOSB, ATP10B, ATP10D, ATP13A3, ATP13A5, ATP2C1, ATP5F1B, ATP6V0A4, ATP6V1F, ATP6V1H, ATPAF2, ATXN2, ATXN7L3, AUNIP, B3GALT6, BACH1, BAG4, BAHCC1, BAHD1, BANP, BAX, BAZ1B, BAZ2A, BCAN, BCKDHB, BCL11B, BCL2L1, BCL2L11, BCL2L13, BCL6, BCL9L, BEAN1, BEGAIN, BEST1, BGLAP, BHLHE22, BICRA, BIN1, BLMH, BLTP1, BMP7, BMP8A, BMPR1B, BNC2, BOP1, BORCS8, BPTF, BRCA1, BRSK2, BSN, BSX, BTBD2, BTBD7, C1QTNF1, C1QTNF12, C2CD3, C3, CA9, CACHD1, CACNA1A, CACNA1B, CACNA1C, CACNA1G, CACNA1I, CACNB3, CACNG1, CACNG2, CACTIN, CAD, CALCOCO1, CALML6, CAMK1D, CAMK1G, CAMK2G, CAMSAP1, CAMSAP2, CAMTA1, CAND2, CAPN15, CAPNS1, CAPZB, CARD14, CARMIL1, CARNMT1, CASKIN2, CASP2, CASP8AP2, CASZ1, CAVIN2, CBARP, CBFA2T3, CBL, CBX2, CBX5, CBX6, CBY2, CC2D2A, CCDC177, CCDC182, CCDC187, CCDC24, CCDC57, CCDC61, CCDC78, CCDC8, CCDC88C, CCL24, CCL25, CCNI, CCNJL, CCP110, CCSAP, CCT8L2, CD164L2, CD177, CD27, CD276, CD37, CD6, CDC42BPB, CDH2, CDH23, CDH5, CDHR1, CDK10, CDK12, CDK4, CDK5R1, CDK9, CDKL1, CDT1, CDYL, CEBPE, CELF2, CELF3, CENPB, CENPC, CENPF, CEP104, CEP19, CEP192, CEP83, CEP89, CERCAM, CFAP46, CFAP58, CFAP74, CGA, CGNL1, CHCHD10, CHD6, CHDH, CHGA, CHN2, CHRDL2, CHRM3, CHRNB2, CHST12, CHST2, CHST3, CIB2, CIC, CIDEB, CILK1, CIMAP1B, CKAP5, CKMT1A, CLASP1, CLCF1, CLCN1, CLCN2, CLCN6, CLCNKA, CLDN25, CLEC16A, CLEC7A, CLIP1, CLIP2, CLSPN, CLYBL, CMIP, CMPK2, CMTR1, CNOT3, CNTFR, CNTLN, CNTN2, COBL, COL12A1, COL16A1, COL5A2, COL6A2, COL6A3, COL7A1, COL8A2, COPE, COPG2, COPS7A, COQ2, COQ8B, CORO2A, CORO2B, COTL1, CPAMD8, CPE, CPEB3, CPLX2, CPN2, CPNE5, CPNE9, CPSF1, CPSF3, CPSF4, CPXM2, CRACDL, CRB2, CRBN, CREB1, CREB3L1, CREBBP, CROCC, CRTC2, CRYBA1, CRYBB1, CSAD, CSF1R, CSF3, CSF3R, CSK, CSMD2, CSPG4, CSRNP1, CSRNP2, CSRP1, CTCF, CTDSP2, CUX1, CXCL12, DAB2IP, DACH1, DACT2, DAG1, DAGLA, DAPK1, DAPK3, DAPP1, DBF4B, DBH, DBN1, DCTN3, DDC, DDRGK1, DENND1C, DENND2B, DENND4B, DGKE, DGKG, DGKH, DHDDS, DHRS1, DHRS13, DHX33, DHX57, DHX58, DIPK1C, DISP1, DISP2, DIXDC1, DLC1, DLG2, DMAC2, DMTN, DNAAF2, DNAH11, DNAH2, DNAH3, DNAH9, DNAI1, DNAI2, DNAJC6, DNER, DNHD1, DNMT3B, DOCK3, DOK4, DOT1L, DPF3, DPP9, DPYSL3, DRC10, DRD1, DRD2, DSG2, DSP, DST, DUSP16, DUSP22, DUSP4, DUSP8, DVL2, DYNC2I2, DYSF, DZIP1L, EBF4, ECE1, ECI2, ECM1, EDEM1, EEF1D, EEF2K, EEFSEC, EFCC1, EFNB3, EGLN2, EGR2, EHD1, EHD2, EID2, EIF3L, EIF4E2, EIF4G1, EIF5A, ELAC2, ELAVL3, ELF5, ELK3, ELOB, ELOVL3, ELP6, EMILIN2, ENAH, ENC1, ENO4, ENOPH1, ENTPD2, ENTPD8, ENTREP2, EP300, EP400, EPC1, EPDR1, EPHA8, EPHX3, EPN1, EPN3, EPO, ERBB3, ERCC2, ERCC3, ERI1, ERMP1, ESAM, ESPL1, ESYT1, ETNK2, EVA1C, EVC2, EVI5, EVL, EVX2, EXD1, EXOC2, EXT1, EXT2, EXTL3, EYA1, EZR, F13A1, F3, FAAP100, FAAP20, FAIM, FAM124A, FAM13A, FAM171A1, FAM171A2, FAM174B, FAM181B, FAM193B, FAM219A, FAM222B, FAM234A, FAM53B, FAM76A, FAM78A, FANCA, FARP1, FASN, FBRSL1, FBXL18, FBXL19, FBXL22, FBXL6, FBXL8, FBXO10, FBXO17, FBXO42, FBXO46, FCHSD1, FDXR, FEM1A, FER1L5, FERMT3, FEZF1, FGD5, FGF1, FGF6, FHIP1B, FHIP2A, FHOD3, FIZ1, FLII, FLNC, FLOT2, FLRT1, FLYWCH1, FMN1, FMNL1, FNDC1, FNDC11, FNIP2, FOXA2, FOXC1, FOXD2, FOXE3, FOXF1, FOXG1, FOXJ1, FOXJ3, FOXK1, FOXK2, FOXN4, FOXRED2, FRAS1, FREM2, FRMD8, FRMPD1, FRRS1, FSTL3, FSTL4, FUT4, FXYD3, FZD5, FZD8, GAB1, GAB2, GAD1, GAD2, GADD45A, GALNT16, GALR2, GALR3, GALT, GARIN5A, GAS7, GATA4, GATA6, GATD1, GBGT1, GBX2, GCC1, GDAP2, GDE1, GEMIN6, GET1, GFRA2, GGA3, GID4, GIGYF1, GINS4, GIPC1, GIPR, GLI1, GLI2, GLIS2, GLIS3, GLTP, GMPS, GNA13, GNAI2, GNAO1, GNAT1, GOLGA2, GOLGA5, GP1BA, GPAT2, GPATCH2, GPBAR1, GPR146, GPR150, GPR179, GPR3, GPR32, GPR45, GPR61, GPR88, GPRIN2, GPT, GPT2, GRAMD1A, GRAMD1B, GRAP, GRB10, GREB1, GRHL3, GRIA2, GRID2IP, GRIN2C, GRK5, GRM8, GRN, GRWD1, GSDMD, GSN, GSR, GUCY1B1, GZF1, H6PD, HAO1, HAUS2, HCN4, HDAC4, HEATR1, HECW1, HELB, HERPUD2, HGS, HHIPL2, HIF3A, HIPK2, HIVEP1, HIVEP3, HK1, HMGXB3, HMX2, HNRNPUL2, HOMER1, HOMER3, HOXC4, HOXC5, HOXC9, HOXD11, HR, HRH1, HS6ST3, HSD11B1L, HSD11B2, HSF4, HSPB7, HSPG2, HTR5A, HUNK, HYOU1, ICE1, IDNK, IFFO1, IFIT3, IGDCC4, IGF1R, IGF2R, IGFALS, IGFBP5, IGFN1, IGSF9, IHH, IKBKB, IKBKE, IL10, IL15, IL15RA, IL17B, IL17RA, IL17RE, IL22RA1, IL26, IL32, IL36R, IL36RN, IL4R, ILF3, IMP3, IMPDH1, INCA1, INCENP, INKA1, INO80, INPP5E, INSYN2A, INTS4, INTS5, IP6K3, IPO7, IQSEC1, IQSEC3, IRAK3, IRF2BP1, IRF2BP2, IRF2BPL, IRF5, IRGC, IRGQ, IRS2, IRX1, IRX5, ISG20L2, ISLR2, ITGA10, ITGA2B, ITGAL, ITIH1, ITPRIP, ITPRIPL2, JAKMIP1, JCAD, JOSD1, JPH2, JPH4, JUN, KANK2, KANK4, KANSL3, KAT14, KAT2B, KAT8, KAZN, KBTBD11, KBTBD12, KBTBD7, KCNC3, KCNC4, KCNG2, KCNH3, KCNH4, KCNJ15, KCNK6, KCNQ2, KCNQ4, KCNS2, KCP, KCTD15, KCTD3, KCTD5, KCTD7, KDM6B, KDR, KHSRP, KIAA0232, KIAA0586, KIAA0930, KIAA1217, KIAA1328, KIAA1549L, KIAA1614, KIAA1755, KIAA2013, KIF18B, KIF1A, KIF1B, KIF3B, KIFC2, KIFC3, KIRREL1, KLF13, KLF16, KLF3, KLF4, KLHL3, KLK13, KMT2A, KMT2B, KMT2C, KMT2D, KNDC1, KPNA3, KRABD3, KRT3, KRT4, KRT80, LACC1, LAMA1, LAMA3, LAMA5, LAMC3, LAPTM5, LARP1, LARS2, LATS2, LCMT2, LCOR, LDB2, LDB3, LDLRAD3, LEMD2, LENG8, LFNG, LGR5, LHB, LHFPL4, LHFPL6, LHX1, LHX9, LIME1, LIMK1, LINGO1, LINGO2, LINGO3, LMF2, LMNA, LMO2, LMX1B, LOXL1, LPAR1, LPAR2, LPCAT4, LPIN2, LPL, LPP, LRBA, LRCH1, LRFN3, LRFN4, LRG1, LRIG1, LRP1, LRP4, LRRC14, LRRC24, LRRC25, LRRC4B, LRRC61, LRRC8C, LRRK1, LRRN4CL, LRTM2, LSP1, LTA, LTBP1, LTBP3, LTBP4, LUZP2, LY6H, LYPD1, LYSMD2, LZTS1, LZTS2, LZTS3, MAGEL2, MAML1, MAMSTR, MAP10, MAP1A, MAP2K7, MAP3K10, MAP3K11, MAP3K14, MAP3K3, MAP7, MAPK10, MAPK11, MAPK12, MAPK3, MAPKAPK3, MAPKBP1, MAPRE3, MARCKS, MARK1, MARK4, MAST1, MAST2, MAST3, MAT2A, MC2R, MC5R, MCM3AP, MCM9, MCPH1, MED12L, MED25, MED29, MEF2D, MEFV, MEGF8, MELTF, MEN1, MERTK, MEST, MFHAS1, MFN1, MFN2, MFSD12, MGAT3, MGST2, MICAL3, MICALL1, MIDEAS, MIF4GD, MIGA2, MIIP, MINK1, MIOX, MKI67, MKKS, MKRN1, MLEC, MLLT6, MLXIP, MMP14, MMP16, MMP24, MMP9, MN1, MNT, MOAP1, MOB1B, MPL, MPP2, MPPE1, MPRIP, MRC2, MROH1, MROH5, MROH6, MRTFA, MSANTD2, MSANTD3, MSANTD4, MSX2, MTCH1, MTCL2, MTHFR, MTNR1B, MTOR, MTUS2, MUC20, MUC6, MUSK, MVP, MXD4, MYADM, MYBBP1A, MYBL2, MYH8, MYL1, MYMK, MYO15B, MYO18A, MYO18B, MYO1A, MYO1D, MYO5B, MYO7A, N4BP3, NADK, NALCN, NAMPT, NANS, NARF, NARS2, NAV1, NAV2, NBEAL2, NCAPD2, NCKAP1L, NCKAP5L, NCOA7, NCOR1, NCS1, NDOR1, NDRG2, NDUFB8, NECTIN2, NEDD9, NEK10, NEO1, NES, NEURL1B, NEURL3, NF2, NFASC, NFATC1, NFE2L1, NFIC, NFIX, NFKBID, NFKBIL1, NFKBIZ, NFS1, NHERF4, NHSL1, NHSL3, NID1, NID2, NIPAL4, NIPSNAP1, NISCH, NKPD1, NKX2-1, NKX3-1, NLRC5, NLRP1, NLRP12, NLRP5, NLRP9, NME4, NMNAT2, NMUR1, NOBOX, NOD1, NOD2, NOL12, NOL4L, NOL9, NOP2, NOTCH1, NOTCH3, NOVA2, NOX5, NPAS1, NPAS4, NPB, NPRL3, NPTN, NPTXR, NPW, NR3C2, NR4A2, NR5A1, NRIP1, NRIP3, NRROS, NRSN2, NRXN2, NSD1, NSD2, NSUN7, NT5DC2, NTSR2, NUMBL, NUP210, NUP214, NUP62, NWD1, NYAP1, NYAP2, OBSCN, OCSTAMP, ODAD1, OGA, OLIG1, ONECUT2, OPLAH, OPN4, OPRL1, ORAI2, ORAI3, OS9, OSM, OTOA, OTOF, OTOG, OTOP2, OXTR, P2RX1, P2RX5, P3H1, P3H3, PABPC1L, PABPC4, PADI2, PADI4, PAIP1, PALLD, PALM, PALM2AKAP2, PALMD, PAPLN, PAPPA, PAQR5, PAQR6, PARD3, PARD3B, PARD6G, PARP12, PARS2, PARVB, PARVG, PATL1, PATZ1, PAWR, PAXIP1, PBRM1, PBXIP1, PCBP3, PCDH17, PCGF2, PCIF1, PCLO, PCNX2, PCNX3, PCSK2, PCSK7, PDCD10, PDGFA, PDGFRB, PDP1, PDPK1, PDXK, PDYN, PDZD2, PDZK1IP1, PDZRN3, PEA15, PEAK1, PEAR1, PEG10, PER2, PERM1, PET100, PEX19, PFAS, PFKFB3, PFKM, PFKP, PGBD5, PGPEP1L, PHC2, PHF19, PHF20L1, PHGDH, PIEZO1, PIEZO2, PIGO, PIGQ, PIGZ, PIK3C2B, PIK3R1, PIK3R3, PIM3, PIMREG, PITPNM2, PITPNM3, PITX1, PITX2, PIWIL2, PKD1, PKD2L1, PKHD1L1, PKMYT1, PKP1, PLA2G6, PLAC9, PLAT, PLCG2, PLCH2, PLCXD3, PLD3, PLD4, PLEC, PLEKHA6, PLEKHG2, PLEKHG5, PLEKHM2, PLPP2, PLXDC2, PLXNA1, PLXNA2, PLXNA4, PMEL, PMEPA1, PML, PNN, PNPLA2, PNPLA5, PNPLA7, POLR2E, POLR3H, POMK, POU2F2, POU3F3, POU4F3, PPARA, PPARD, PPARGC1B, PPDPF, PPM1M, PPP1R12B, PPP1R14A, PPP1R14D, PPP1R16A, PPP1R3E, PPP2R1A, PPP2R2B, PPP2R5A, PPP2R5B, PPP3R1, PPP4R1, PPP6R2, PPRC1, PRDM16, PRDM6, PRELID3A, PRELP, PREX1, PRIMA1, PRKAB2, PRKDC, PRLH, PRLR, PRM2, PROM1, PROM2, PRORP, PROSER1, PROX1, PRPF40A, PRPH, PRR12, PRR22, PRR30, PRR35, PRR5, PRR5L, PRRC2B, PRRT1, PRRT4, PRSS22, PRSS53, PSAPL1, PSD, PSTPIP1, PTBP3, PTDSS2, PTF1A, PTGFRN, PTGIR, PTGR3, PTH1R, PTPN23, PTPN5, PTPN7, PTPRF, PTPRG, PTPRT, PUM1, PURB, PUS1, PYCR1, QRICH2, R3HDM1, R3HDM2, RAB11FIP5, RAB3D, RAB40C, RABEP1, RABIF, RABL2B, RAC1, RAD21, RAD23A, RALGPS1, RANGAP1, RAP1GAP, RAPGEF1, RAPGEFL1, RAPH1, RASAL2, RASGEF1C, RASL10A, RASSF7, RBBP8NL, RBFOX3, RBM15, RBMS1, RBMS2, RCAN2, REEP6, RELA, RELL2, REM1, REM2, REXO1, RFLNB, RGCC, RGMB, RGS19, RGS20, RGS3, RGS6, RHBDD3, RHBDF2, RHOBTB1, RHOF, RHOJ, RIC8B, RIGI, RILPL1, RIN1, RING1, RINL, RIOK1, RIPOR3, RMI2, RNASEL, RNF122, RNF123, RNF168, RNF183, RNF185, RNF186, RNF222, RNF225, RNF44, RNFT2, RNPEP, RNPEPL1, RO60, ROBO4, ROM1, RPAP1, RPH3A, RPH3AL, RPL23A, RPS6KB2, RRAGC, RRAS, RREB1, RRP12, RSF1, RSPH6A, RTEL1, RTL6, RTN4RL2, RTP3, RUNX1, RUNX1T1, SALL3, SALL4, SAMD10, SAMD14, SAMD4A, SAMM50, SAP130, SAP30BP, SARDH, SARS2, SBK1, SCARB2, SCARF1, SCN2A, SCN2B, SCNN1G, SCRT2, SCTR, SCX, SCYL2, SDC4, SDCBP, SDHAF2, SDHB, SDK2, SDR42E2, SEC14L2, SEC16A, SEC24B, SEC31A, SELENBP1, SEMA4D, SEMA6C, SENP3, SERPINF1, SERPING1, SERPINH1, SETD1A, SEZ6, SEZ6L2, SFMBT2, SFRP4, SFT2D3, SGCA, SGSM2, SGTA, SH2B1, SH2D1B, SH3BP1, SH3BP5, SH3BP5L, SH3PXD2A, SH3PXD2B, SH3RF3, SH3TC2, SHANK1, SHARPIN, SHC2, SHC3, SHISA9, SHOX2, SHROOM1, SIGLEC10, SIGLEC5, SIK2, SIX5, SIX6, SKP1, SLAIN1, SLC12A6, SLC13A2, SLC16A12, SLC16A14, SLC17A9, SLC19A2, SLC1A4, SLC1A5, SLC1A7, SLC20A2, SLC22A23, SLC22A7, SLC23A3, SLC24A2, SLC25A29, SLC25A32, SLC25A42, SLC25A48, SLC26A1, SLC26A2, SLC27A1, SLC27A5, SLC28A1, SLC29A3, SLC2A10, SLC34A1, SLC34A2, SLC35C1, SLC35F2, SLC35H1, SLC37A1, SLC38A12, SLC39A4, SLC41A1, SLC41A3, SLC44A4, SLC45A2, SLC45A4, SLC46A3, SLC5A6, SLC5A9, SLC67A1, SLC6A18, SLC6A20, SLC6A3, SLC6A9, SLC75A1, SLC8A1, SLC9A1, SLC9A3, SLC9A9, SLCO2B1, SLIT3, SLITRK3, SLX4, SLX4IP, SMAD3, SMAD4, SMAD7, SMARCA4, SMARCC1, SMG6, SMIM15, SMIM5, SMPD3, SMUG1, SMURF1, SNAI1, SNAI3, SNAPC4, SNAPC5, SNED1, SNPH, SNRNP200, SNTB2, SNX1, SNX20, SNX21, SNX27, SNX8, SOD3, SON, SORBS3, SORCS2, SORL1, SOX8, SP1, SP2, SPATA2, SPATA7, SPATS2, SPEG, SPEN, SPHK2, SPIB, SPINT1, SPIRE1, SPMIP8, SPN, SPNS2, SPOCK2, SPON2, SPPL2C, SPTBN5, SRC, SREBF1, SRF, SRGAP1, SRGAP2, SRP9, SRRM2, SRSF1, SRSF4, SSBP3, SSC5D, SSH1, SSTR1, ST18, ST3GAL3, ST6GAL1, ST6GAL2, ST6GALNAC3, ST6GALNAC4, ST8SIA6, STAC2, STARD13, STAT1, STAT2, STAT5B, STEAP3, STEAP4, STIM1, STING1, STIP1, STK35, STN1, STOML1, STRA6, STX12, STX18, STX1B, STX5, SUCLG1, SULF2, SV2A, SV2C, SYDE2, SYNDIG1L, SYNM, SYNPO, SYPL2, SYS1, SYT12, SYT5, SYT7, TAB1, TAF2, TAF5L, TAGLN, TAOK2, TAP1, TAS1R3, TASOR2, TBC1D10B, TBC1D16, TBC1D20, TBC1D4, TBC1D9, TBCD, TBKBP1, TBL3, TBX10, TBX5, TEAD3, TECPR2, TEKT2, TELO2, TENT4A, TESK1, TET3, TEX22, TFDP2, TFEC, TG, THAP3, THAP6, THBD, THBS4, THEMIS2, THOC3, THOC6, THPO, THRA, THRB, THTPA, THY1, TIE1, TIGD3, TIMM17A, TIMP2, TIMP3, TIRAP, TJAP1, TLE3, TLE4, TLR2, TLR9, TLX3, TM6SF2, TMCC1, TMED8, TMEM108, TMEM109, TMEM115, TMEM127, TMEM130, TMEM132E, TMEM145, TMEM151B, TMEM176A, TMEM177, TMEM179, TMEM190, TMEM204, TMEM235, TMEM25, TMEM270, TMEM82, TMEM8B, TMEM9, TMEM91, TMEM94, TMOD2, TMPRSS3, TNFAIP2, TNFRSF8, TNFSF12, TNIK, TNK2, TNRC6A, TNRC6C, TNS1, TNS2, TNS4, TNXB, TOB1, TOR1AIP1, TOX2, TP53BP1, TP53I11, TPP2, TPRG1L, TPRN, TRAF3, TRAF5, TRAIP, TRAK1, TRAPPC12, TRAPPC9, TRERF1, TRIM11, TRIM32, TRIM41, TRIM42, TRIM66, TRIM67, TRIOBP, TRMT61A, TRPV3, TSC2, TSC22D1, TSHZ2, TSHZ3, TSLIG1, TSPAN10, TSPO2, TSPOAP1, TSPYL4, TSSC4, TTBK1, TTC21A, TTC3, TTC39A, TTC7A, TTF2, TTLL12, TTLL4, TTN, TTYH2, TUBGCP6, TULP4, TXLNA, TXNRD1, TXNRD3, TYK2, UBA52, UBAC1, UBALD2, UBE2Z, UBE3C, UBE4A, UBR4, UCK1, UHMK1, ULK2, UNG, UNKL, UPF1, URB1, UROC1, UROS, USB1, USP2, USP20, USP36, USP38, USP42, USP54, UVSSA, VAMP1, VAMP3, VANGL2, VAX1, VCF1, VGLL2, VGLL4, VMAC, VPS13B, VPS13C, VPS25, VPS26B, VPS4B, VWA2, VWA7, VWF, WBP2, WDFY4, WDR26, WDR47, WDR6, WDR62, WDR90, WDR97, WIZ, WNK1, WNK2, WNT7B, WWC1, WWOX, XBP1, XIRP1, XPNPEP3, XRCC2, XYLT1, YIPF1, YIPF3, YIPF4, YLPM1, ZAR1, ZBED4, ZBTB17, ZBTB2, ZBTB32, ZBTB42, ZBTB46, ZBTB9, ZC3H11A, ZC3H12D, ZC3H3, ZC3H4, ZCCHC14, ZCCHC2, ZDHHC1, ZDHHC14, ZER1, ZFAT, ZFHX3, ZFP36, ZFP36L2, ZFP42, ZFP69B, ZFPM2, ZFR2, ZFYVE28, ZHX2, ZKSCAN5, ZMYND8, ZNF106, ZNF112, ZNF12, ZNF16, ZNF217, ZNF274, ZNF292, ZNF296, ZNF319, ZNF346, ZNF358, ZNF385C, ZNF469, ZNF470, ZNF500, ZNF518A, ZNF532, ZNF579, ZNF605, ZNF609, ZNF618, ZNF628, ZNF629, ZNF687, ZNF692, ZNF697, ZNF7, ZNF703, ZNF71, ZNF76, ZNF783, ZNF786, ZNF827, ZNF835, ZNF862, ZNF865, ZSCAN10, ZSWIM8, ZYX
Column: 13071_2023_5665_MOESM5_ESM.xls-TZ_24h-vs-C_24h_target_result-gene
Caption: A total of 783**5**  Additional file 5: Data S5. The predicted target mRNAs for the DEmiRNAs

Paper: PMC9872418
